Paper: PMC11469755
Gene lists read by software from the paper's tables and supplementary files (Rummagene). Names were converted to human gene symbols, whatever the organism studied; row order is not kept.

Column: ADHM-11-2101127.nxml-Table_1-Symbol
Genes (20): TNFSF10, OSM, IL7, IL23A, CXCL13, IL7R, IL1RN, IL21, IL22, CXCR4, NAMPT, BMP4, ADIPOQ, LEPR, BMP2, MIF, IL1A, CX3CL1, SPP1, IL10RA

Column: ADHM-11-2101127-s001.pdf-0-Gene_name
Genes (27): MATCAP2, EPG5, PMCH, CCDC152, B4GALNT1, SLC19A1, COL1A1, COL1A2, FERRY3, CERKL, KCNH4, HMGXB3, OIP5, KCTD19, FBXL13, METTL4, ZSWIM1, POSTN, CRYBG2, MROH2B, MMP13, DUOXA2, CLEC12B, SLC9A5, LUM, SLC14A1, TMT1B

Column: ADHM-11-2101127-s001.pdf-1-CTSK
Genes (41): DDX39A, SLC1A7, LMF2, SEMA6D, TESK1, THBS2, PRICKLE2, UBE2O, PROX2, OLFML2B, SCRN3, IBSP, MMP9, BCKDHB, PPIE, SLC15A3, ENPP5, PRMT7, ATP6V0D2, MRM3, MROH2A, SPNS1, FLAD1, SLC18A2, NUDCD2, EIF2AK4, SPHK1, TTLL5, MARCKSL1, NCOA5, IQGAP2, SYN1, TBATA, MMP2, CTSA, DSG1, APOA2, YARS1, ZWILCH, ADCY3, C1QL3

Column: ADHM-11-2101127-s001.pdf-2-CALD1
Genes (41): SPP1, ZCWPW1, TFRC, FAM120B, IL23A, VMP1, PIGH, CLSTN1, PTRHD1, DKC1, COL22A1, NPAS1, TRPV2, MFSD8, PCYT1B, EPB41L2, UBA7, NEK8, MTX1, TRPT1, POLDIP2, COPG2, ZFHX2, GLI1, APBB1IP, BMP1, NYAP2, TYROBP, FRYL, BASP1, LAMTOR1, COMT, PITPNM3, MMP19, GFM2, COL4A1, PDE6A, MTREX, BCAS1, AMBRA1, RNF167

Column: ADHM-11-2101127-s001.pdf-3-DNAH11
Genes (42): PKD2L2, PRIMPOL, SWSAP1, RHPN2, VPS29, DNAJC17, TDRD6, PLTP, BMP2K, KAT5, B4GAT1, DRC2, ELAC2, TMSB10, SLC24A5, PPOX, SDS, RAD9A, TNC, PPIL2, FANK1, RXRB, GASK1B, FAM227B, ERBB2, LRRC41, EDC3, AGT, ASTE1, TMEM150B, PAQR6, PPT1, AUP1, NCAPH2, SLC46A1, TP53TG5, BGLAP, NR1I3, SMG6, KATNA1, TMEM204, CAST

Column: ADHM-11-2101127-s001.pdf-4-EMC4
Genes (42): UNC93A, CADM4, FAN1, CRBN, BBS4, UBP1, SYTL4, MYH11, FHOD1, MT-ND6, THBS1, DDX17, C1orf167, FMOD, FANCC, SHFL, ADAMTSL4, COPB2, MINK1, GAPDH, ETNK2, DIXDC1, SH2B3, GPLD1, AP2A1, ZNF292, CNOT1, HMGN5, WDR54, SPRYD3, LRRC71, TNS2, NCAPD2, PCNX4, TSC2, VRK2, IRAG2, GBA3, RPL10, MAP3K15, IRF2BPL, ZNF335

Column: ADHM-11-2101127-s001.pdf-5-LRRC30
Genes (41): ADM, SSH3, VPS54, HTRA2, BARX1, RBFOX3, LMCD1, BOC, SERPINA3, CLU, CRACD, NKIRAS2, CCN2, THRA, EPHB6, FAM151A, IFFO1, CFAP44, SOD3, MTBP, SETD1A, BEST1, SMOC2, THBS4, SERPINE2, LYPLA2, HSF4, MYO18A, MINDY1, TMEM263, ERRFI1, KPNA1, TLN1, ENO1, SPATA46, PITRM1, SHMT2, ANXA8, UBE2T, SOX9, S100P

Column: ADHM-11-2101127-s001.pdf-6-DCN
Genes (42): SCN5A, OGN, FZD9, AGFG2, PPP1R1B, TNFRSF11B, GREM1, LRRIQ4, TMIE, ITGBL1, ECRG4, GRIN2C, TLR5, ALKBH5, NYAP1, ANGPTL7, CSNK1D, DACT2, MTFR1, CILP, SEMA3D, MRS2, PPP1R3C, TUB, BARHL1, ACSF2, PTGES, CYTL1, G0S2, LOXL3, STC2, GALNT2, WWP2, HIF1A, TAPBPL, DOK1, GARRE1, TSC22D2, TMEM184B, NUP54, TNIP1, ANKRD13D

Column: ADHM-11-2101127-s001.pdf-8-SCRN3
Genes (41): PROX2, TESK1, OLFML2B, CTSK, COL4A2, NCAPH2, COL4A1, PAQR6, MARCKSL1, PPIE, DSG1, MTREX, CLEC12B, CALD1, NCOA5, TRPV2, SPNS1, BGLAP, FRYL, MROH2A, UBE2O, EPG5, ELAC2, FLAD1, LMF2, KCNH4, SLC14A1, ADCY3, SWSAP1, EPB41L2, BMP1, HIPK1, POLDIP2, TTLL5, CCDC152, RXRB, UBA7, COPG2, COMT, CERKL, EIF2AK4

Column: ADHM-11-2101127-s001.pdf-9-CLSTN1
Genes (42): CRBN, KAT5, BMP6, AMBRA1, KATNA1, DNAJC17, C1QL3, ARHGAP9, SIMC1, R3HCC1L, TNC, ERBB2, WDR74, PIGH, PLTP, DRC2, RAD9A, NEK8, SPP1, MMP19, PPT1, RNF167, MTX1, SDS, SLC46A1, PITPNM3, GASK1B, PRIMPOL, ETNK2, PPOX, DUOX1, B4GAT1, DNAH11, PMM1, DKC1, RHPN2, TMEM150B, FAM120B, GLI1, MYH11, PPIL2, CYP8B1

Column: ADHM-11-2101127-s001.pdf-10-APBB1
Genes (42): DAGLB, RPL10, LOXL3, BBS4, MYO18A, PLCG1, IRAG2, FAM151A, UNC93A, UBQLN4, FLOT2, ZNF335, SMOC2, CYTL1, HMGN5, NCAPD3, TPM2, STAB1, MINDY1, ERRFI1, PRRC2C, TNIP1, DDB2, BARX1, LRRC30, IRF2BPL, COPB2, ACSF2, EDC3, KPNA1, ADAMTSL4, UBP1, FAN1, SLC35A2, IFFO1, MAP3K15, TMEM263, DIXDC1, LYPLA2, LRRC71, SYTL4, DCN

Column: ADHM-11-2101127-s001.pdf-11-ARL9
Genes (40): PITRM1, IL21, UVRAG, TLN1, AP5Z1, NUDT6, CA9, SPATA46, ANGPTL7, SERPINE2, PDPN, LYRM4, HIF1A, OGN, CILP, BEST1, NYAP1, AGFG2, CLU, PPP1R1B, PPP1R3C, FBXO25, SETD1A, STC2, TAPBPL, TUB, NUP54, DACT2, SEMA3D, LRRIQ4, TMIE, VPS54, CSNK1D, M1AP, ECRG4, TPR, TMEM184B, SCN5A, SLC38A4, MRS2
